Paper: PMC10996668 (part 4 of 7)
Source: Rummagene, which extracts columns of genes from supplementary tables. Genes are given as human symbols even where the study used another organism, and not in the table's order.

Column: media-15.xlsx-SuppTable12a_Oligo_findMarker-Gene
Genes (1663): AAK1, AATF, ABCA2, ABCA5, ABCA6, ABCA8, ABCC1, ABCG1, ABHD12, ABHD17A, ABHD17B, ABHD2, ABHD5, ABL1, ABLIM3, ABTB2, ACACA, ACER3, ACSBG1, ACSL1, ACTB, ACTG1, ACTN2, ACTN4, ACYP1, ACYP2, ADAM10, ADAM19, ADAMTS18, ADAMTS4, ADARB2, ADD1, ADD3, ADGRB3, ADGRL3, ADIPOR2, ADK, ADNP, ADSS2, AEBP2, AFDN, AFF3, AGAP1, AGFG1, AGO2, AGO3, AGPAT4, AGPAT5, AGPS, AGTPBP1, AHCYL2, AHI1, AIG1, AK3, AK5, AKAP11, AKAP9, AKT3, ALCAM, AMD1, AMER2, AMN1, AMPD3, ANAPC5, ANK2, ANK3, ANKH, ANKIB1, ANKRD10, ANKRD13C, ANKRD17, ANKRD18A, ANKRD28, ANKRD36C, ANKRD44, ANKS1B, ANKUB1, ANLN, ANO10, ANO4, ANP32A, ANXA4, AOPEP, AP1S2, AP3B1, APBA1, APBA2, APBB2, APCDD1, APLP1, APOD, APP, ARAP2, ARB2A, ARFGEF1, ARFGEF3, ARGLU1, ARHGAP12, ARHGAP17, ARHGAP21, ARHGAP22, ARHGAP23, ARHGAP26, ARHGAP39, ARHGEF12, ARHGEF2, ARHGEF3, ARHGEF37, ARHGEF7, ARID1A, ARID1B, ARID4A, ARID4B, ARIH1, ARIH2, ARL17B, ARMC8, ARPP21, ARSI, ASAP1, ASCC3, ASH1L, ASPA, ASTN1, ASTN2, ASXL1, ATE1, ATF2, ATF6, ATG4C, ATM, ATP10B, ATP11A, ATP11B, ATP1B1, ATP2C1, ATP6V0A1, ATP8A1, ATP8A2, ATP9B, ATRNL1, ATRX, ATXN1, ATXN10, ATXN2, AUTS2, AVEN, AZIN2, B3GAT1, BABAM2, BACE1, BACE2, BACH2, BAZ2B, BBS2, BBS9, BBX, BCAS1, BCAS3, BCKDHB, BCL2, BCL2L14, BDP1, BICD1, BIN1, BIRC6, BLTP1, BMP7, BMPR2, BPTF, BRAF, BRMS1L, BRWD1, BTBD3, BTBD9, BTRC, C10orf90, C1GALT1, C1orf122, C1orf198, C21orf91, C2CD2, C3orf70, CA2, CACNA2D1, CADM1, CADM2, CALD1, CALM2, CALN1, CAMK2N1, CAMKMT, CAMSAP2, CAMTA1, CAPZB, CARNS1, CASD1, CATSPERE, CATSPERT, CBFA2T2, CBFB, CBR1, CCDC14, CCDC171, CCDC7, CCDC82, CCDC90B, CCDC91, CCDC92, CCNH, CCNY, CCSER1, CD164, CD22, CD46, CD47, CD55, CD81, CD9, CDC14B, CDC16, CDC42BPA, CDC73, CDH11, CDH13, CDH19, CDH20, CDH4, CDH8, CDIN1, CDK13, CDK14, CDK17, CDK18, CDK19, CDK6, CDKAL1, CDKL2, CDKL5, CELF2, CENPC, CEP170, CEP350, CEP85L, CERCAM, CERT1, CFL2, CFTR, CGGBP1, CHADL, CHD2, CHD7, CHD9, CHIC1, CHKA, CHRM5, CHST3, CLASP1, CLCN3, CLDN11, CLDND1, CLIC4, CLIP4, CLMN, CLOCK, CMIP, CMTM4, CMTM5, CNDP1, CNKSR3, CNOT2, CNP, CNTN1, CNTN2, CNTNAP2, CNTNAP3, CNTNAP4, COBL, COG5, COL10A1, COL16A1, COL18A1, COL4A5, COL9A2, COLGALT2, COMMD1, COMMD10, COP1, COPA, CORO2B, CPB2, CPD, CPEB1, CPEB2, CPEB4, CPLANE1, CPM, CPOX, CPQ, CPXM2, CRADD, CREB5, CRTC3, CRYAB, CRYBG3, CRYL1, CSAD, CSF1, CSMD1, CSMD2, CSMD3, CSNK1A1, CSNK1G3, CSPP1, CSRNP3, CSRP1, CTBP2, CTDSPL, CTNNA2, CTNNA3, CTNND2, CTTN, CTTNBP2, CUL4A, CUX1, CXADR, CYB5R4, CYBRD1, CYLD, CYP27A1, CYP2J2, CYP7B1, CYRIB, CYTH1, DAAM2, DAB1, DAPK2, DCLK2, DCUN1D1, DCUN1D4, DDHD1, DDX5, DENND1A, DENND4A, DENND5A, DEPTOR, DGKD, DGKI, DGLUCY, DHCR24, DHX15, DHX32, DICER1, DIP2A, DIP2B, DIP2C, DIS3L2, DLC1, DLG1, DLGAP1, DMD, DMTF1, DMXL1, DNAAF9, DNAH17, DNAJB14, DNAJB2, DNAJC1, DNAJC6, DNER, DNM1L, DNM2, DNM3, DNMT3A, DOCK1, DOCK10, DOCK2, DOCK3, DOCK4, DOCK5, DOCK9, DOP1A, DPH6, DPP10, DPP6, DPY19L1, DPYD, DPYSL2, DPYSL5, DSCAM, DSCAML1, DST, DTNA, DTNB, DTX4, DYM, DYNC1I1, DYNC1I2, DYSF, ECHDC1, EDIL3, EEF1A1, EEPD1, EFCAB11, EFHD1, EFR3B, EHMT1, EIF1, EIF4E3, EIF4G3, ELAPOR2, ELAVL3, ELF1, ELF2, ELL2, ELMO1, ELOVL2, ELOVL5, ELOVL6, ELOVL7, EMC10, EMILIN2, EML1, EML5, ENDOD1, ENO4, ENOSF1, ENOX1, ENOX2, ENPP2, ENPP4, ENPP6, EPB41L2, EPB41L3, EPB41L4A, EPHB2, EPS15, EPS8, ERBB4, ERBIN, ERC1, ERC2, ERMN, ERMP1, ESRRG, EVA1C, EVI2A, EVI5, EVL, EXOC1, EXOC2, EXOC4, EXOC5, EXOC6B, EXT1, EXTL3, EYA4, FA2H, FAF1, FAM107B, FAM120B, FAM124A, FAM13B, FAM13C, FAM168A, FAM169A, FAM171A1, FAM222B, FAM234A, FAM91A1, FANCL, FAR1, FAT1, FBN1, FBXL17, FBXL2, FBXL7, FBXO11, FBXO32, FBXO7, FBXW4, FCHSD2, FDFT1, FER, FERMT2, FEZ1, FGD4, FGF12, FGF14, FGFR1OP2, FGFR2, FHIT, FIGN, FILIP1L, FLNB, FMN1, FMNL2, FMO5, FNBP1, FNDC3A, FNIP2, FOLH1, FOXN2, FOXO1, FOXP1, FRK, FRMD4A, FRMD4B, FRMD5, FRS2, FRY, FRYL, FSTL5, FTH1, FTL, FTO, FUT8, FUT9, FYN, GAB1, GAB2, GABRB1, GALK2, GALNT1, GALNT13, GALNT15, GALNT7, GAREM1, GARNL3, GARRE1, GAS2, GAS7, GATAD1, GATB, GATM, GDAP1, GIGYF2, GIPC1, GK5, GLCCI1, GLCE, GLDN, GLG1, GLRA2, GLS, GLTP, GLUL, GNA14, GNAI1, GNAO1, GNAQ, GNB1, GNG7, GOLGA4, GOLGA7, GOLGA8A, GOLM1, GPATCH8, GPBP1L1, GPC5, GPHN, GPM6A, GPM6B, GPR158, GPR37, GPRC5B, GPSM2, GPT2, GRAMD2B, GRB10, GREB1L, GRIA2, GRIA3, GRIA4, GRID1, GRID2, GRIK2, GRIK4, GRIN2A, GRM3, GRM7, GSK3B, GSN, GSTK1, GTF2I, GTF2IRD1, GUCY1A2, H3-3B, HACD3, HAPLN2, HBS1L, HDAC4, HDAC8, HDAC9, HECTD4, HECW2, HEG1, HEPN1, HERC2, HERC4, HHATL, HHIP, HIBCH, HIP1, HIP1R, HIPK2, HIVEP2, HIVEP3, HLTF, HMGB1, HNRNPA2B1, HNRNPA3, HNRNPDL, HOOK3, HS3ST5, HSD17B4, HSPA2, HYCC1, IBTK, ICE2, IFIT3, IFNGR1, IFNGR2, IFT80, IGF1R, IGSF11, IKZF2, IL1RAPL1, IMMP2L, INF2, INPP1, INPP4A, INPP4B, INPP5F, INSR, INSYN2A, INSYN2B, INTS13, INTS6, INTU, INVS, IQCJ-SCHIP1, IQGAP1, IRF2, ITCH, ITFG1, ITGA2, ITGAV, ITGB8, ITM2A, ITM2B, ITPKB, ITPR2, ITPRID2, IWS1, JADE3, JAKMIP2, JAKMIP3, JAM3, JARID2, JAZF1, JMJD1C, JPT2, KANK1, KANK4, KANSL1, KAT2B, KAT6B, KATNAL2, KATNBL1, KATNIP, KAZN, KCNAB1, KCNH8, KCNIP4, KCNK10, KCNMA1, KCNMB4, KCNQ3, KCTD3, KCTD8, KDM4C, KDM6A, KEL, KIAA0232, KIAA0586, KIAA0930, KIAA1755, KIDINS220, KIF13A, KIF13B, KIF1A, KIF21A, KIF2A, KIF5C, KIF6, KIRREL3, KIZ, KLF7, KLHL2, KLHL28, KLHL32, KLHL42, KLK6, KMT2C, KRIT1, L3MBTL4, LAMA2, LAMP2, LANCL1, LANCL2, LARGE1, LARP4B, LCOR, LDAH, LDB3, LDLRAD3, LDLRAD4, LDLRAP1, LGR4, LGR5, LHFPL3, LIFR, LIMA1, LIMCH1, LIMK2, LIN52, LIN54, LIPA, LITAF, LMBRD1, LMF1, LNPEP, LPAR1, LPCAT2, LPGAT1, LPP, LRBA, LRP1B, LRP2, LRP4, LRP6, LRPPRC, LRRC1, LRRC4B, LRRC4C, LRRC63, LRRC7, LRRC8B, LRRFIP2, LRRTM3, LRRTM4, LSAMP, LSS, LTBP1, LURAP1, LUZP2, MACF1, MACROD2, MAG, MAGI1, MAGI2, MAL, MAML2, MAML3, MAN1C1, MAN2A1, MANBA, MAP1B, MAP2K4, MAP2K5, MAP2K6, MAP3K13, MAP3K7, MAP4, MAP4K3, MAP4K4, MAP4K5, MAP7, MAPK1, MAPK10, MAPK8, MAPRE2, MAPT, MARCHF1, MARCHF3, MARCHF8, MARCKSL1, MARK1, MARK3, MAST2, MAST4, MATN2, MAX, MBD5, MBNL1, MBNL2, MBOAT1, MBOAT2, MBP, MCF2L2, MCPH1, MDGA2, MDM4, ME1, MED13L, MED27, MEF2A, MEGF10, MEIS1, METTL15, MFN1, MGAT5, MGST3, MICAL2, MICAL3, MICU3, MIER1, MINDY2, MIPEP, MITF, MKLN1, MLLT10, MLLT3, MMD2, MMS22L, MNAT1, MOB3B, MOBP, MOG, MON2, MOSPD2, MPC1, MPDZ, MPP2, MRTFA, MSH2, MSH3, MSI2, MSRA, MT-CO1, MT-CO2, MT-CO3, MT-ND2, MT-ND3, MT-ND4, MTA3, MTCH1, MTCL1, MTDH, MTERF1, MTHFD1L, MTMR10, MTMR2, MTMR7, MTR, MTREX, MTSS1, MTURN, MTUS1, MTX2, MUSK, MVB12B, MXI1, MYCBP2, MYLK, MYO18A, MYO1D, MYO1E, MYO5A, MYO6, MYO9A, MYO9B, MYRF, MYSM1, N4BP2L2, NAA25, NAALAD2, NAALADL2, NACC2, NALCN, NALF1, NAP1L4, NAPEPLD, NASP, NAV1, NAV2, NAV3, NBAS, NBEAL1, NBPF1, NBPF12, NCAM1, NCAM2, NCKAP5, NCOA1, NCOA2, NCOA3, NCOA7, NDE1, NDRG1, NDRG2, NDST1, NDUFA10, NDUFS4, NECAB1, NEDD4, NEDD4L, NEGR1, NEK1, NEO1, NF1, NFASC, NFAT5, NFE2L2, NFIA, NFIB, NIPA1, NKAIN2, NKD1, NKTR, NKX6-2, NLGN1, NLGN4X, NLGN4Y, NLK, NLN, NME9, NMUR2, NOL4L, NOS1AP, NOVA1, NPAS3, NR3C2, NRBP2, NRDC, NRG3, NRIP1, NRXN1, NRXN2, NRXN3, NSD1, NSD2, NSMAF, NSMCE2, NT5C2, NT5DC1, NTM, NTRK2, NUAK1, NUCKS1, NXPE3, OCIAD1, OLA1, OLIG1, OMG, OPALIN, OPCML, OSBP2, OSBPL1A, OSBPL9, OTUD7A, OTUD7B, P2RX7, PACS2, PADI2, PAFAH1B2, PAK5, PALM, PALM2AKAP2, PAN3, PAPSS1, PARD3, PARD3B, PBX1, PBX3, PCBP3, PCCA, PCCB, PCDH10, PCDH17, PCDH7, PCDH9, PCGF5, PCLO, PCMTD1, PCSK6, PDCD6IP, PDE1A, PDE1C, PDE4B, PDE4D, PDE5A, PDE7A, PDE8A, PDGFA, PDS5A, PDZD2, PEA15, PEAK1, PEBP1, PER3, PEX5L, PFKL, PHACTR1, PHACTR3, PHAF1, PHC2, PHC3, PHF14, PHF21A, PHIP, PHKB, PHLDB1, PHLPP1, PHTF2, PHYHIPL, PI16, PIAS2, PICALM, PIEZO2, PIGC, PIGM, PIGN, PIK3C2B, PIK3CB, PIK3R1, PIP4K2A, PIR, PITPNC1, PKD2, PKP4, PLA2G4C, PLAAT3, PLCB1, PLCH2, PLCL1, PLCL2, PLD1, PLD5, PLEKHA1, PLEKHA5, PLEKHA6, PLEKHA7, PLEKHG1, PLEKHH1, PLIN3, PLP1, PLPP1, PLPPR1, PLXDC2, PLXND1, PMP2, PMP22, POGZ, POLK, POLR2F, POLR3G, PON2, POU2F1, PPFIA2, PPFIBP1, PPIP5K2, PPM1B, PPM1E, PPM1H, PPP1R12A, PPP1R12B, PPP1R14A, PPP1R16B, PPP1R21, PPP1R9A, PPP2R2A, PPP2R2B, PPP2R2C, PPP2R5A, PPP2R5E, PPP3CA, PPP3CC, PPP6R2, PPP6R3, PPWD1, PRELID2, PREX1, PREX2, PRIMA1, PRKACB, PRKCA, PRKCB, PRKCE, PRKD1, PRKN, PRKX, PRMT2, PRNP, PRR5L, PRTG, PRUNE2, PSD3, PSEN1, PSMD1, PSMD14, PSME4, PSMG4, PSPC1, PTBP2, PTGDS, PTK2, PTMA, PTN, PTPN11, PTPN12, PTPN13, PTPN4, PTPRA, PTPRE, PTPRF, PTPRJ, PTPRK, PTPRM, PUM3, PUS7L, PWWP2A, QDPR, QKI, QTMAN, R3HDM1, R3HDM2, RAB10, RAB11A, RAB11FIP4, RAB30, RAB3GAP1, RAB40B, RAB6A, RABEP1, RABGAP1, RABGAP1L, RAD51B, RAI14, RALGAPA1, RALGAPA2, RALGAPB, RALGPS1, RANBP17, RAP1A, RAP1GDS1, RAPGEF2, RAPGEF5, RARS2, RASA1, RASAL1, RASAL2, RASGEF1C, RASGRF1, RASGRF2, RASGRP3, RASSF2, RASSF8, RBFOX1, RBFOX2, RBM25, RBM26, RBMX, RBPJ, RCAN1, RCAN2, RCL1, RCOR3, RDX, RECK, RELCH, REPS2, RETREG1, REV3L, RFTN2, RFX7, RGCC, RGL1, RGS11, RGS7, RHBDD1, RHOBTB1, RHOU, RIC3, RICTOR, RILPL1, RIMS1, RIN2, RNASE1, RNF111, RNF13, RNF130, RNF141, RNF144A, RNF152, RNF180, RNF213, RNF220, ROBO1, ROBO2, ROCK1, ROR1, RORA, RPAP2, RPL10, RPL11, RPL13, RPL28, RPRD2, RPS6KA2, RPS6KA5, RPS6KC1, RRAS2, RSF1, RSRC1, RSRP1, RTN1, RTN4, RUFY2, RUFY3, RYBP, S100B, SACS, SAMD12, SAMD4A, SAMD4B, SAMD8, SANBR, SASH1, SBF2, SCAPER, SCARB2, SCCPDH, SCD, SCD5, SCFD2, SCGB2B2, SCMH1, SCP2, SCRN1, SDCCAG8, SEC14L5, SEC62, SECISBP2L, SELENOP, SELENOW, SEMA3B, SEMA3C, SEMA4B, SEMA4D, SEMA5A, SEMA6A, SEMA6D, SENP6, SENP7, SEPTIN10, SEPTIN7, SEPTIN8, SERINC5, SERPINI1, SESN1, SESN3, SESTD1, SETBP1, SETD7, SETX, SF1, SFMBT2, SFPQ, SGCD, SGCE, SGCZ, SGIP1, SGK1, SGK3, SGMS1, SGMS2, SGPP1, SGSM1, SH3D19, SH3GL3, SH3KBP1, SH3PXD2A, SH3PXD2B, SH3RF1, SH3TC2, SH3YL1, SHPRH, SHROOM4, SHTN1, SIK3, SIPA1L1, SKIC3, SLAIN1, SLC10A7, SLC12A2, SLC13A3, SLC16A7, SLC1A3, SLC22A15, SLC22A23, SLC23A2, SLC25A13, SLC25A29, SLC25A36, SLC25A48, SLC27A6, SLC31A2, SLC35E3, SLC35F3, SLC35F5, SLC38A1, SLC38A2, SLC39A11, SLC45A3, SLC4A8, SLC5A11, SLC6A1, SLC7A14, SLC9A9, SLCO1A2, SLCO3A1, SLF2, SLFN5, SLIT2, SLX4IP, SMAD2, SMAD9, SMARCAD1, SMCHD1, SMG1, SMIM14, SMOC1, SMURF1, SMYD3, SNAP91, SNCA, SNRNP40, SNTG1, SNX1, SNX14, SNX24, SNX29, SNX9, SOBP, SORBS1, SORCS2, SORL1, SORT1, SOS1, SPAG9, SPART, SPATA22, SPATA6, SPECC1, SPG11, SPIDR, SPIN1, SPINT2, SPIRE1, SPOCK1, SPOCK3, SPP1, SPTBN1, SPTLC2, SRCIN1, SREBF2, SRGAP1, SRGAP2, SRGAP3, SRRM1, SRSF11, SRSF5, SRSF7, SS18, SSBP2, SSBP3, SSH2, ST18, ST3GAL4, ST3GAL5, ST3GAL6, ST6GALNAC3, STAG1, STAMBP, STARD13, STAT2, STK10, STK3, STK33, STK39, STMN1, STMN4, STON2, STOX2, STPG2, STRN, STRN3, STX7, STXBP3, SUMF1, SUN2, SUPT3H, SVEP1, SVIP, SYNDIG1, SYNE1, SYNJ2, SYNM, SYPL1, SYT1, SYT11, SYT14, SYT9, SYTL2, TACC1, TAF1D, TAFA2, TAFA4, TANC1, TANC2, TANK, TAOK3, TARBP1, TBC1D12, TBC1D22A, TBC1D32, TBC1D5, TBCD, TBCK, TBL1X, TCF12, TCF20, TCF4, TCP11L2, TDRD3, TECPR2, TENM4, TENT2, TESK2, TET2, TET3, TF, TFDP2, TFEB, THOC2, THUMPD2, TIAM1, TIMP2, TLE4, TLK1, TLK2, TLN2, TMCC1, TMCC2, TMEFF2, TMEM117, TMEM123, TMEM132B, TMEM135, TMEM144, TMEM165, TMEM168, TMEM178A, TMEM178B, TMEM184B, TMEM232, TMEM273, TMEM59, TMEM63A, TMEM87A, TMEM98, TMTC2, TMTC4, TNFRSF21, TNIK, TNKS, TNPO1, TNRC6A, TNRC6B, TNRC6C, TNS1, TOGARAM1, TOP1, TOX3, TP53TG5, TPCN1, TPD52, TPPP, TPTEP2-CSNK1E, TRA2A, TRAF3, TRAFD1, TRAK1, TRAK2, TRAPPC9, TRIM13, TRIM2, TRIM24, TRIM36, TRIM44, TRIM9, TRIO, TRIP12, TRPC1, TRPC4AP, TRPM6, TRPM7, TRPS1, TSC22D2, TSC22D4, TSEN15, TSGA10, TSPAN15, TSPAN5, TTBK2, TTC13, TTC14, TTC17, TTC23L, TTC28, TTC3, TTC7A, TTLL11, TTLL5, TTLL7, TTLL9, TTYH1, TTYH2, TUBA1A, TULP4, TUT4, TXNIP, U2SURP, UACA, UBA6, UBE2D3, UBE2E1, UBE2E2, UBE2E3, UBE2G1, UBE2K, UBE2R2, UBE3A, UBE4B, UBL3, UBR1, UBR2, UBR3, UBR5, UGGT2, UGT8, ULK2, UMAD1, UNC5C, UNC79, UPF3A, URI1, USH1C, USO1, USP14, USP24, USP31, USP32, USP34, USP40, USP47, USP6NL, USP9Y, UST, UTY, UVRAG, VAPA, VGLL4, VOPP1, VPS13B, VPS13C, VPS13D, VPS37B, VPS41, VPS54, VPS8, VRK2, VSTM2B, VTI1A, VWA8, WAC, WASF1, WASHC3, WDFY2, WDFY3, WDPCP, WDR20, WDR41, WDR7, WHRN, WIPF1, WNK1, WRN, WSB1, WWC2, WWOX, XKR6, XYLT1, YEATS2, YLPM1, YPEL2, YTHDC2, YWHAQ, ZBED5, ZBTB16, ZBTB20, ZC2HC1A, ZC3H6, ZCCHC24, ZCCHC7, ZDHHC14, ZDHHC20, ZDHHC21, ZDHHC9, ZEB2, ZFAND3, ZFAND4, ZFAND6, ZFHX4, ZFPM2, ZHX2, ZHX3, ZKSCAN1, ZMAT1, ZMIZ1, ZMYM2, ZMYM4, ZMYND11, ZMYND8, ZNF138, ZNF148, ZNF189, ZNF277, ZNF292, ZNF302, ZNF407, ZNF451, ZNF462, ZNF488, ZNF518A, ZNF521, ZNF536, ZNF565, ZNF577, ZNF609, ZNF638, ZNF652, ZNF680, ZNF704, ZNF708, ZNF718, ZNF827, ZNF83, ZSCAN31, ZSWIM5, ZSWIM6

Column: media-15.xlsx-SuppTable12b_OligoRHIvCtrl-Gene
Genes (237): ACER3, ADAMTS14, ADARB2, ADGRB3, AFDN, AGO2, ANK2, ANKRD28, ANKRD36C, ANKUB1, ARHGAP22, ARHGAP23, ARL17B, ATP11A, ATP1B1, ATP2B4, ATXN1, BBS2, BCL2, BCL2L1, BCL6, BIN1, BNIP3L, BOD1L1, C14orf132, CA2, CADM2, CALN1, CAMK2N1, CAMTA1, CBFB, CCNH, CDC14B, CDC42BPA, CDH13, CDH19, CDH8, CHODL, CHRM5, CHST3, CLIC4, CLIP2, CLMN, CLVS1, CNDP1, CNKSR3, CNP, CNTNAP4, CPM, CREB5, CSMD2, CTIF, CTNNA1, CTNND2, DIP2C, DLC1, DLG1, DMD, DNM3, DOCK1, DOCK5, DOCK9, DPP10, DPP6, DPYD, DST, EEPD1, EFHD1, ELF2, ENO4, ENOX1, ENOX2, ERBIN, ESRRG, EVA1C, FAM120B, FKBP5, FMNL2, FTH1, FYN, GALNT13, GLUL, GRID2, GRIN2A, HIVEP2, HS3ST5, HSD17B4, HTRA1, IKZF2, ITFG1, JAM3, JAZF1, KANK1, KAT2B, KAZN, KCNAB1, KCNIP4, KCNK10, KCNMB4, KCTD8, KLHL3, KLHL32, KMT2A, KNOP1, LAMA2, LANCL1, LHFPL6, LPAR1, LRP1B, LRP4, LRRC8B, LRRTM3, LSAMP, MACF1, MAML2, MAPRE2, MAPT, MDGA2, MEF2A, MEIS2, MICAL3, MOBP, MT-ATP6, MT-CO1, MT-CO2, MT-CO3, MT-CYB, MT-ND1, MT-ND4, MTURN, MTUS1, MXI1, NAV1, NAV3, NCOA1, NDRG1, NECAB1, NFASC, NFIB, NRXN3, NTM, NTRK2, PALM2AKAP2, PCGF5, PCSK6, PDE1A, PDE1C, PDE4D, PDZD2, PEX5L, PFKFB3, PHACTR3, PHC2, PHLDB1, PIGC, PIP4K2A, PLD5, PLP1, POLR2F, PPFIA2, PPP1R14A, PPP1R9A, PREX1, PREX2, PRIMA1, PRKCA, PTMA, PTPN13, PTPRJ, PTPRK, RAB11FIP4, RAB40B, RANBP17, REPS2, RETREG1, RGL1, RNF130, RORA, RPS6KA2, RTN4, SAMD4B, SCD, SELENOP, SELENOW, SEMA6A, SEPTIN7, SETD5, SGIP1, SGK1, SH3PXD2B, SHTN1, SLAIN1, SLC12A2, SLC22A23, SLC25A48, SLC39A11, SLC5A11, SLC6A1, SLC9A9, SPATA6, SPOCK1, SPOCK3, SRRM1, ST3GAL5, ST6GALNAC3, STAT3, STK3, SVEP1, TACC1, TCF12, TF, TMEFF2, TMEM144, TMEM165, TNIK, TNRC6C, TOM1L2, TPTEP2-CSNK1E, TRAPPC10, TRIM2, TRPC4AP, TTC7A, TXNIP, UGT8, VSTM2B, WDPCP, WSB1, WWOX, XPO1, ZBTB16, ZDHHC20, ZFYVE16, ZHX2, ZMYND8, ZNF365, ZNF652, ZNF708

Column: media-15.xlsx-SuppTable12c_OligoCTEvCtrl-Gene
Genes (174): ABCA2, ABTB2, ADAM10, ADARB2, ADGRB3, ADGRL3, AKT3, ANKRD28, APBB2, APOLD1, ARHGAP22, ASTN2, ATP1B1, ATXN1, BCL2, BCL6, BIN1, CA2, CADM2, CALD1, CALM1, CCNH, CCSER1, CD55, CDC42BPA, CDH20, CDK19, CLDN11, CLDND1, CLIP4, CLMN, CNDP1, CNP, CNTNAP2, CORO1C, CPEB3, CREB5, CRYAB, CSRNP3, CTIF, CTNND2, DDX17, DIP2C, DLC1, DLG1, DPP10, DPYD, DYSF, EFHD1, EHBP1, EMC10, ENO4, ERMN, ESRRG, EVA1C, FKBP5, FMNL2, FOXP1, FRMD4A, FRY, FTH1, FTL, GALNT13, GLDN, GLUL, GOLGA4, GPHN, GPI, GPM6B, GRID2, GRM3, HIVEP2, IGF1R, ITFG1, KAT2B, KAZN, KCNAB1, KCNMB4, KDM6A, KIRREL3, KLHL32, KLHL4, KNOP1, L3MBTL4, LAMA2, LDLRAD3, LHFPL6, LRP1B, LRRC8B, LRRTM3, LSS, MACF1, MAP4K3, MARCHF1, MEIS2, MFAP3L, MOBP, NALCN, NCKAP5, NFASC, NLGN1, NRXN1, NRXN3, NTRK2, OTUD7A, P2RX7, PALM2AKAP2, PCSK6, PDE1C, PDE4B, PDE4D, PDZD2, PHACTR3, PHF21A, PHLDB1, PIP4K2A, PKP4, PLP1, PMP22, POLR2F, PPA2, PPM1H, PPP1R14A, PPP1R16B, PREX1, PRKCA, PSD3, PTGDS, PTK2, PTMA, QDPR, RAPGEF5, RASSF4, RPS6KA2, RTN4, SCD, SELENOP, SELENOW, SEPTIN7, SETD5, SGCD, SGIP1, SH3PXD2B, SLC12A2, SLC22A23, SLC25A48, SLC39A11, SLC9A9, SPATA6, SPP1, SRGAP3, SRRM2, ST3GAL5, STK3, SVEP1, SYNE1, TANC1, TMEM165, TMEM63A, TMTC4, TNRC6C, TOM1L2, TPTEP2-CSNK1E, TUBA1A, TXNIP, UBE4B, UGT8, USP32, ZBTB16, ZDHHC11B, ZFYVE16, ZNF365, ZNF608, ZNF652

Column: media-15.xlsx-SuppTable12d_OligoCTEvRHI-Gene
Genes (129): ACER3, ADAMTS14, ADARB2, ADGRL3, ADIPOR2, ANKUB1, ARL17B, ASTN2, BCAS1, C14orf132, CBFB, CCSER1, CDC14B, CDH13, CDH4, CHRM5, CLDN11, CLDND1, CLIP4, CNDP1, CNTNAP2, CNTNAP4, COL4A5, CPM, CPQ, DIS3L2, DMD, DNM3, DOCK1, DOCK9, DPP6, DPYSL5, DST, DYSF, EDIL3, EFHD1, EMC10, ENOX1, ESRRG, FTH1, GLDN, GNAI1, GPM6B, GRM3, HEPACAM, HSD17B4, IGF1R, IGSF11, KCNIP4, KCTD8, KIAA0930, L3MBTL4, LRP1B, LRRTM3, LRRTM4, LSAMP, LUC7L3, MAGI1, MAML2, MAPRE2, MDGA2, MOBP, MT-ATP6, MT-CO1, MT-CO2, MT-CO3, MT-CYB, MT-ND1, MT-ND4, MTUS1, MXI1, NAALADL2, NAV3, NDRG1, NLGN1, NRXN1, NRXN3, NTM, P2RX7, PALM2AKAP2, PBX1, PDE1A, PDE4B, PDE4D, PKP4, PLA2G4C, PLD5, PLP1, PPP1R9A, PPP2R2B, PRIMA1, PRKCA, PRKN, PTGDS, PTN, PTPN13, PTPRJ, PXK, RAB40B, RERE, RNF13, RORA, SAMD4B, SGIP1, SGK1, SGMS1, SHTN1, SLAIN1, SLC22A23, SLC5A11, SLCO1A2, SLCO3A1, SPOCK1, SPOCK3, SRGAP1, ST6GALNAC3, STARD13, SUMF1, SYNDIG1, TCF12, TF, TMEFF2, TNIK, USP32, WSB1, XPO1, ZBTB16, ZDHHC20, ZNF708

Column: media-15.xlsx-SuppTable12e_OligoCTERHIvCtrl-Gene
Genes (162): ABCA2, ADAM10, ADGRB3, ADGRL3, AFDN, AGO2, ANKRD28, ANKRD36C, ARHGAP22, ARHGAP23, ATP1B1, ATP2B4, ATXN1, BCL2, BCL6, BIN1, CA2, CADM2, CALN1, CCNH, CDC42BPA, CDH19, CDH20, CHST3, CLIP4, CLMN, CLVS1, CNDP1, CNKSR3, CNP, CREB5, CRYAB, CTIF, CTNNA1, CTNND2, DDX17, DIP2C, DLC1, DLG1, DMD, DOCK1, DPP10, DPYD, DYSF, EFHD1, ELF2, EMC10, ENO4, ERBIN, ERMN, ESRRG, EVA1C, FKBP5, FMNL2, FOXP1, FRMD4A, FRY, FTH1, FTL, GALNT13, GLUL, GOLGA4, GPHN, GPI, GRID2, HIVEP2, IKZF2, ITFG1, KANK1, KAT2B, KAZN, KCNAB1, KCNMB4, KDM6A, KLHL32, KNOP1, LAMA2, LDLRAD3, LHFPL6, LPAR1, LRRC8B, LRRTM3, MACF1, MAML2, MAP4K3, MEIS2, MOBP, MT-CO1, MT-CO2, MT-ND4, NAV1, NCKAP5, NFASC, NLGN1, NRXN1, NRXN3, NTM, NTRK2, OTUD7A, P2RX7, PALM2AKAP2, PCSK6, PDE1A, PDE1C, PDE4D, PDZD2, PEX5L, PHACTR3, PHLDB1, PIP4K2A, PKP4, PLP1, POLR2F, PPM1H, PPP1R14A, PREX1, PSD3, PTMA, PTPN13, PTPRK, QDPR, RAB40B, RPS6KA2, RTN4, SAMD4B, SCD, SELENOP, SELENOW, SEPTIN7, SETD5, SGCD, SGIP1, SH3PXD2B, SLC12A2, SLC22A23, SLC25A48, SLC39A11, SLC9A9, SPATA6, SPOCK1, SPP1, ST3GAL5, STAT3, STK3, SVEP1, TMEM165, TMTC4, TNRC6C, TOM1L2, TPTEP2-CSNK1E, TRIM2, TXNIP, UBE4B, UGT8, WSB1, ZBTB16, ZDHHC11B, ZFYVE16, ZHX2, ZNF365, ZNF652, ZNF708
